Source: Rummagene, which extracts columns of genes from supplementary tables. Genes are given as human symbols even where the study used another organism, and not in the table's order.

Genes (8): CCL2 FAP HGF MLKL RIPK1 RIPK3 TNFRSF1A TNFRSF21
Column: 12935_2023_3198_MOESM3_ESM.docx-0-Gene_symbol
Caption: B-actin was set as control and relative mRNA expression levels were calculated by the **2**  Supplemental Table 2: Primers used in the study

Paper: PMC10770912
